Gene lists read by software from the paper's tables and supplementary files (Rummagene). Names were converted to human gene symbols, whatever the organism studied; row order is not kept.

Genes (17): TAGAP, PCSK5, CCL22, CCL4L2, LTA, RGS16, IL7R, MPEG1, SGK1, CXCR4, CD80, ZC3H12C, CXCL10, MOXD1, DMXL2, STRIP2, APLP2
Column: 41419_2022_Article_5327.nxml--Unnamed_0
Caption: that among the largest, and most statistically significant differences, we observed the downregulation of CXCR**4**  Most significant differentially transcribed RNAs in PBMCs after 7 and 15 EBV infectionGene NameUpregulatedCCL22RGS16CXCL10MOXD1CD80LTACCL4L2PCSK5STRIP2ZC3H12CDownregulatedMPEG1IL7RAPLP2Clorf162TSC2203Cllorf21DMXL2CXCR4SGK1TAGAP

Paper: PMC9588026
